Paper: PMC4884550
Gene lists read by software from the paper's tables and supplementary files (Rummagene). Names were converted to human gene symbols, whatever the organism studied; row order is not kept.

Column: v1.xml-Table_1-Levelof_SCI
Genes (5): C3, C7, C4A, C6, C5
